Gene lists read by software from the paper's tables and supplementary files (Rummagene). Names were converted to human gene symbols, whatever the organism studied; row order is not kept.

Genes (11): IL1A, MYD88, NFASC, TLR1, TLR2, TLR3, TLR4, TLR6, TLR7, TLR9, TNF
Column: fnins-05-00080.nxml--Gene
Caption: RNA was reverse transcribed in a **2**  Gene expression changes following SYNTR treatment of Primary microglia1TLR1TLR2TLR3TLR4TLR6TLR7TLR9MYD88AIF1 (IBA-1)SCARBTNFαIL1βNFκB

Paper: PMC3128248
